Paper: PMC13505383
Source: Rummagene, which extracts columns of genes from supplementary tables. Genes are given as human symbols even where the study used another organism, and not in the table's order.

Column: jciinsight-11-201000-s014.pdf-11-Specificity
Genes (13): SLAMF1, SELL, CD44, FCER2, PTPRC, CD19, FLT3, ITGAE, CD34, IL7R, CD48, CD4, CD69
